Paper: PMC10097131
Gene lists read by software from the paper's tables and supplementary files (Rummagene). Names were converted to human gene symbols, whatever the organism studied; row order is not kept.

Column: nutrients-15-01702.nxml--Unnamed_0
Caption: DNA Sequencing and Oligonucleotide Synthesis, Institute of Biophysics and Biochemistry, Warsaw, Poland were custom-designed (**Table 1**)  The sequences of all the primers used for RTqPCR experimentsHPRT1SDHACB1CB2DRD1DRD2DRD4DRD5
Genes (8): CNR2, HPRT1, DRD2, SDHA, DRD1, DRD4, CNR1, DRD5
